Paper: PMC5790774
Source: Rummagene, which extracts columns of genes from supplementary tables. Genes are given as human symbols even where the study used another organism, and not in the table's order.

Column: fimmu-09-00045.nxml--Gene_name
Caption: highly expressed (++), low expressed (+), and not expressed (−) as summarized in Table **2**  The expression of Th subset regulators are differentially expressed in human tissuesaAHRBATFBACH2BCL6 (Tfh*)CMIPEOMESFOXO1FOXO3 (Treg)GATA3 (Th2)HNF1AIRF4IKZF4MAFRORC (Th17)RORARUNX3SPI1 (Th9)TBX21 (Thl)STAT1STAT3 (Th2)STAT4STAT5ASTAT6GFI1SMAD2SMAD3CCLL5CCL17IL2IL4IL5IL6IL9IL10L12RB1L13IL7BIL17FIL22IL27L10RBICOSIFNGCXCR5IDO1MYD88MTORTGIF1RARACCR3CCR4CXCR3CCR6CCR8CTLA4
Genes (59): IL4, GATA3, RARA, IKZF4, IL10RB, IRF4, AHR, IL17B, IL2, MAF, BCL6, STAT5A, STAT3, EOMES, CD28, CCR4, STAT1, IL13, CXCR5, IL5, IL21, CCR3, RORA, FOXO3, IL27, CMIP, STAT4, IL6, FOXP3, IFNG, CCL17, TBX21, IL25, MTOR, CCR8, SPI1, CXCR3, BACH2, TGIF1, TRAF3IP2, FOXO1, CCL15, MYD88, SMAD3, BATF, STAT6, IL9, RUNX3, CTLA4, IL22, HNF1A, IDO1, GFI1, RORC, IL17F, CCR6, SMAD2, ICOS, IL10

Column: fimmu-09-00045.nxml--Common_name
Genes (43): CD28, IL10, MAF, IL17A, BCL6, SMAD2, CCR8, SMAD3, IL9, CXCR3, IL5, STAT4, IL27, CTLA4, RARA, CCL15, IL13, TBX21, CXCR5, SPI1, IL17F, IRF4, CCR4, IL4, BATF, ICOS, FOXO3, IKZF4, FOXO1, CCR6, STAT6, IL2, CCL17, STAT1, IL22, STAT3, CCR3, GFI1, BACH2, HNF1A, EOMES, RUNX3, IL6

Column: fimmu-09-00045.nxml--Gene_tissue
Genes (43): CTLA4, IKZF4, RUNX3, IL17F, FOXO1, IL6, STAT6, SMAD3, CCR3, EOMES, BATF, IL4, MAF, AHR, RORA, TGIF1, STAT1, IL2, SMAD2, HNF1A, GFI1, CCL17, IL22, IDO1, CMIP, RARA, CXCR5, IL10, BACH2, IFNG, STAT5A, MTOR, CCR4, IL27, IRF4, CXCR3, CCR6, MYD88, ICOS, STAT4, CCR8, IL9, IL5
